Paper: PMC12445851
Source: Rummagene, which extracts columns of genes from supplementary tables. Genes are given as human symbols even where the study used another organism, and not in the table's order.

Column: supplementary_appendix_ziaf131.docx-0-Gene_name
Genes (7): ACP5 GNA11 GNA12 GNA13 GNAQ GPR35 MMP9
